Source: Rummagene, which extracts columns of genes from supplementary tables. Genes are given as human symbols even where the study used another organism, and not in the table's order.

Genes (8): PCDH15 VPS41 TKT CLCN1 ACSF3 DDX11 EYS WFS1
Column: 40246_2023_Article_472.nxml--Population_variant

Genes (164): PREPL GPR179 SLCO1B1 MT-ND5 PCK2 M1AP DCHS1 SPTA1 ACSF3 GJB2 B9D1 SLC7A9 TARDBP SEC63 DDX54 CEL MYO15A INSL3 APOC3 DUOX2 TBX22 PRSS1 PRODH AMPD1 KCND3 LPL MASP2 ABCC6 WARS2 SLC3A1 EYS MPEG1 F5 CD55 PKHD1 VWF VWA8 KCNK18 FKRP DHTKD1 CYP21A2 FCN3 SBDS IQCE MT-ND4 EP300 PIEZO1 SOD3 PCDH15 RELT MAN2B2 IKBKG CHEK2 PMP22 PADI3 FKBP10 DCAF6 MT-ND6 DONSON HBD WFS1 GPIHBP1 PRB3 FCGR1A BCHE ACO2 COL7A1 GSS MT-ND2 SERPINA6 SCN10A ZGRF1 REL DMP1 KIRREL1 CTH SLC10A1 SLC12A1 FLG OCA2 MT-CYB BRCA1 KRT18 MSR1 DRD4 CDHR1 SCARB1 COQ2 C2 POMT1 PNPT1 PEX6 MPO LRRK2 CRB1 SLC34A1 DYNC2I1 MT-CO1 RBM8A ACY1 C6 RNASEL ABCA4 RBBP8 GLUD2 DDX11 CRB2 DMGDH NOX1 COL1A1 ASS1 PROKR2 GIGYF2 UBN1 SERPINB8 G6PD VPS41 MADD RP1L1 SCN9A TKT GRHL3 BCAS3 LAMA5 MC1R SMN2 F12 ACKR1 CYP24A1 SLC7A3 RPS6KC1 BDP1 KIAA0586 ANOS1 RHD TIMM22 PDHA2 CD36 TNK2 SKIC3 DAAM2 POC1A SERPINA7 ANKRD36 TGM4 SERPINA1 TNFRSF13B IFT122 HTT IGSF3 CFTR KRT6B BMP15 FH PTPN23 UPB1 ABCD1 ATP7B MMP20 HBA1 DPRX CLCN1 SH2B3 MYO9A
Column: 40246_2023_472_MOESM1_ESM.docx-1-Unnamed_0
Caption: dataset of 6242 exomes. a Quality control (QC) and related samples removal resulted in 306**1**  Additional file 1. Supplementary Methods. Descripton of ancestry inference method. Table S1. Distribution of ancestries in the Israeli cohort. Table S2. 195 P/LP variants with carrier frequency ≥ 1/200 in either the Ashkenazi Jewish or Muslim Arab ancestry groups that are present in existing carrier screening panels. Table S3. The 43 potential novel PFVs with carrier frequency ≥ 1/200 in the Ashkenazi Jewish and Muslim Arab ancestry groups. Table S4. Potential novel PFVs with carrier frequency ≥ 1/200 in the Druze ancestry group. Table S5. The 55 variants in existing carrier screening panels that are in Tier 2 or Tier 3 based on gnomAD frequencies

Genes (40): EP300 ASS1 PDHA2 PCK2 DHTKD1 DDX11 MYO15A TKT UBN1 PCDH15 RBBP8 MAN2B2 KIAA0586 ACSF3 PREPL ATP7B PTPN23 ABCC6 DDX54 BDP1 WFS1 VPS41 GPR179 UPB1 DYNC2I1 CRB1 TNFRSF13B GJB2 SLC3A1 CLCN1 BCAS3 M1AP FKRP EYS GSS SKIC3 MADD POC1A SLC7A9 IQCE
Column: 40246_2023_472_MOESM1_ESM.docx-2-Ancestry_group_Gene_name

Genes (21): SERPINA1 PRSS56 DHTKD1 CBS UBN1 ANO5 KIAA0586 MTHFR CD36 CASR ACY1 ABCD1 DUOX2 OFD1 TMPRSS3 EYS PAH PCK2 CIT HBB MYO9A
Column: 40246_2023_472_MOESM1_ESM.docx-3-Gene_name

Genes (47): GJB2 MLC1 PCDH15 DRC2 ADAMTS2 MPL FANCC BCKDHB UPB1 HEXA MMACHC RTEL1 TECPR2 CFTR DGAT1 SMARCAL1 LOXHD1 SLC1A4 COQ4 ASPA USH2A THG1L DLD ATP7B BBS2 DHCR7 FKTN DHDDS CRB2 SLC26A4 TYR GBA1 OCA2 DNAI2 PHYH HIKESHI CLRN1 MTTP MCOLN1 SMPD1 GMPPB NCF1 TMEM216 FAH ELP1 ABCC8 G6PC1
Column: 40246_2023_472_MOESM1_ESM.docx-4-Unnamed_0

Paper: PMC10044388
